Paper: PMC10311604
Gene lists read by software from the paper's tables and supplementary files (Rummagene). Names were converted to human gene symbols, whatever the organism studied; row order is not kept.

Column: nn3c02733_si_001.pdf-0-
Caption: nn3c02733_si_001.pdf
Genes (6): ACKR2, CENPX, DIO2, DIO3, MAB21L3, UBA7
